Gene lists read by software from the paper's tables and supplementary files (Rummagene). Names were converted to human gene symbols, whatever the organism studied; row order is not kept.

Genes (49): GFAP VIM HBA1 BASP1 TUBB2A HSP90AB1 SYN1 TUBA1B NEFM CLTC ATP1A3 SNAP25 CKB CAMK2A DNM1 GNAO1 ALDOC PRDX1 APP TNR ENO2 HSPA8 GAPDH ENO1 STXBP1 HBB PLEC HK1 MDH2 GLUD1 UBB PKM INA SPTAN1 MBP TUBB4A DPYSL2 YWHAE SPTBN1 NEFL CNP ATP1A2 TUBB4B APOE ATP5F1B ATP6V1A ATP5F1A ACTB ALDOA
Column: v1.xml-Table_3-Majority_Gene_Name

Genes (50): COX7A2 PHB1 SLC2A14 NDUFS1 DNAJB2 ATP5F1B SNAP91 SLC30A3 ACTC1 PCLO RPL22 MAL2 POTEE TSTD1 KRAS PRKCB ATP5F1A NDUFS3 STMN1 ATP6V1F CKMT1A SYNGR3 GNAZ TPPP DNM1 LINGO1 CACNA2D1 ATP6V0A1 ARHGEF2 PALM ATP2B2 SEPTIN5 RPS26 NDUFB4 TUBA4A TAGLN3 RPL27 RPL10A AP3B2 DLST ATP6V1B2 HK1 MT-CO2 STXBP1 DHX9 SNAP25 PURA TMEM65 VSNL1 IGSF8
Column: v1.xml-Table_4-Gene_Name

Genes (49): PRDX6 PEBP1 HEPACAM DBI LAP3 RDX AK1 MSN ADD1 AKR1B1 PNPO WDR1 VCAN ALDH7A1 GFAP DPYSL3 EPB41L2 TNC TMT1A PRDX1 GSN ARPC1A HADHA ENO1 CAPG CTSD PSAT1 CNDP2 MAOB FBXO2 DYNC1I2 LDHB PLEC RAB7A VIM TKT C4A CRYL1 FLNA ALDH2 LHPP SOD2 APCS ALDH6A1 EZR PPT1 SRI APP MLC1
Column: v1.xml-Table_5-Gene_Name

Paper: PMC5503748
